Gene lists read by software from the paper's tables and supplementary files (Rummagene). Names were converted to human gene symbols, whatever the organism studied; row order is not kept.

Genes (6): DDIT3 SEPHS2 ATF4 GAPDH SELENOK PRDX6
Column: 12011_2026_5285_MOESM1_ESM.docx-0-Antibodies

Genes (10): ID2 SELENOT SELENOM SELENOF SELENOK SELENOS ID1 SELENON GAPDH SELENOW
Column: 12011_2026_5285_MOESM1_ESM.docx-1-Target_Gene

Paper: PMC13714071
